Gene lists read by software from the paper's tables and supplementary files (Rummagene). Names were converted to human gene symbols, whatever the organism studied; row order is not kept.

Genes (10): RPL27, RPL21, RPL24, RPL22, RPL23, RPL32, RPL29, RPL28, RPL26, RPL18
Column: 12889_2026_28935_MOESM2_ESM.pdf-27-L15

Paper: PMC13741456
